Paper: PMC8804500
Source: Rummagene, which extracts columns of genes from supplementary tables. Genes are given as human symbols even where the study used another organism, and not in the table's order.

Column: Table4.docx-0-Supplementary_Table_4_Hub_genes_of_hsa-miR-486-5p_1
Caption: Click here for additional data file
Genes (30): AR ATRX BPTF BUB1B DNMT3A EIF4E FMR1 FOXO1 FOXO3 GOLPH3 GSK3B HDAC2 ICAM1 IGF1 IKZF1 MAPK1 NR3C1 PIK3R1 PTEN RPS6 SHH SIN3A SIRT1 SMAD2 SREBF1 SRSF1 TERT UBE2N UBXN7 USP7
